Paper: PMC9755787
Source: Rummagene, which extracts columns of genes from supplementary tables. Genes are given as human symbols even where the study used another organism, and not in the table's order.

Column: 41471_2022_Article_147.nxml--Company
Caption: narrative interviews with leaders of various organizations facing severe crises over a period of **1**  Interview DataC1C2C3C4C5C6C7C8C9C10C11C12C13C15C16C17C18C19C20C21C22C23C24
Genes (13): BBS9, C12orf57, C2, C3, C4A, C5, C6, C7, C9, NUCLEOLIN, PLAC8, SUPT20H, TBL1XR1
